Source: Rummagene, which extracts columns of genes from supplementary tables. Genes are given as human symbols even where the study used another organism, and not in the table's order.

Genes (7): GCK, MAFA, MAFB, NES, NEUROD1, PDX1, RFX6
Column: 41598_2024_68104_MOESM1_ESM.docx-4-PDX-1

Paper: PMC11294623
